Paper: PMC12064417
Gene lists read by software from the paper's tables and supplementary files (Rummagene). Names were converted to human gene symbols, whatever the organism studied; row order is not kept.

Column: ALZ-21-e70206.nxml-TABLE_2-Protein
Genes (6): DCUN1D5, MARCKS, MTFR1L, PANK4, SOS1, TOGARAM1

Column: ALZ-21-e70206-s003.xlsx-Table_S2-Unnamed_1
Genes (1419): A1BG, ABCB10, ABCD1, ABCD2, ABCF1, ABCF2, ABL2, ACADSB, ACAP3, ACAT1, ACAT2, ACBD6, ACOT13, ACOT9, ACSL1, ACSL4, ACTA1, ACTA2, ACTB, ACTBL2, ACTG1, ACTG2, ACTN3, ACVR1B, ADAM10, ADAM15, ADAM23, ADARB1, ADD1, ADD2, ADD3, ADGRB2, ADI1, ADORA1, AFM, AGPAT1, AGPAT5, AHCYL1, AHNAK, AHSG, AIDA, AIFM1, AJM1, AKAP17A, AKAP7, AKR1B1, AKR1B15, ALB, ALCAM, ALG2, AMBP, AMER2, AMFR, AMIGO1, AMN1, AMT, ANAPC4, ANGEL1, ANGPTL4, ANK2, ANKFY1, ANXA3, ANXA6, APBA2, APOA1, APOA2, APOB, APOC1, APOC2, APOC3, APOE, APOL3, APOM, APP, APRT, AQP4, ARAF, ARAP1, ARFGAP1, ARG1, ARHGAP21, ARHGAP23, ARHGAP26, ARHGDIA, ARHGEF12, ARHGEF9, ARID1B, ARIH1, ARL3, ARL6IP5, ARMC1, ARPC5, ARPP19, AS3MT, ASAH1, ASDURF, ASMTL, ASPH, ASPHD1, ATAD3A, ATAD3B, ATAT1, ATE1, ATF2, ATG3, ATG4B, ATG5, ATL3, ATOX1, ATP13A1, ATP2B1, ATP2B2, ATP2B3, ATP2B4, ATP2C1, ATP5F1A, ATP5F1B, ATP5F1C, ATP5F1D, ATP5F1E, ATP5ME, ATP5MG, ATP5MJ, ATP5PB, ATP5PD, ATP5PF, ATP5PO, ATP8A1, ATPAF1, ATXN2, ATXN2L, AUH, AURKAIP1, B9D1, BAG5, BAIAP2L2, BAIAP3, BAZ1B, BBOX1, BCAM, BCAS1, BCAT2, BCL2, BCL2L2, BEGAIN, BGN, BIRC6, BLVRB, BMERB1, BOLA2, BPNT2, BRSK1, BRSK2, BSG, BTBD8, BZW1, C11orf68, C15orf40, C19orf53, C1QA, C1QB, C1QC, C1QL3, C1QTNF4, C1R, C1S, C2CD2L, C2CD4C, C2CD5, C3, C4A, C4B, C4BPA, C5, C6, C7, C7orf25, CA14, CA2, CA5B, CA8, CABLES1, CABLES2, CACNA1A, CACNA1B, CACNA1E, CACNA2D2, CACNB1, CACNB3, CACNB4, CACNG3, CACNG8, CADM1, CADM3, CALB1, CALD1, CAMK2B, CAMK2G, CAMSAP3, CAP2, CAPG, CAPN7, CAPRIN2, CARMIL2, CARNS1, CASK, CASKIN1, CASTOR2, CAV1, CAVIN1, CAVIN2, CBR1, CBR3, CCDC127, CCDC32, CCDC43, CCDC85A, CCDC88A, CCKBR, CCSER2, CD34, CD38, CD44, CD55, CD59, CD74, CD9, CD99, CDC34, CDC37, CDC37L1, CDC42SE2, CDC50A, CDC73, CDH11, CDH22, CDH4, CDH5, CDH6, CDK13, CDK16, CDK2, CDK20, CDK4, CDK5, CDK6, CDK9, CDKL5, CELF1, CELF3, CELF5, CEP170B, CEP41, CERS2, CFDP1, CFI, CFL1, CFL2, CGNL1, CHCHD1, CHCHD10, CHGA, CHKB, CHM, CHMP2B, CHMP3, CHMP4B, CHMP6, CHMP7, CHUK, CIAO1, CIAO2B, CILK1, CIRBP, CISD1, CKAP5, CKB, CKM, CKMT1A, CLCC1, CLDN5, CLIC4, CLIP1, CLNS1A, CLPP, CLPTM1, CLTB, CLU, CLUH, CLVS1, CMAS, CNDP1, CNKSR3, CNTNAP2, COA5, COASY, COL12A1, COL25A1, COPB2, COPG2, COPRS, COQ10B, CORO1A, CORO1B, CORO6, CORO7, CP, CPD, CPLX3, CPNE5, CPNE9, CREG1, CRIP2, CRMP1, CROCC, CRP, CRTAC1, CRTC1, CRYZL1, CSDE1, CSK, CSMD1, CSNK1E, CTH, CTNNB1, CTNND1, CTSK, CTSL, CTSZ, CUEDC2, CUL3, CUL4A, CYB5R2, CYBC1, CYC1, CYP51A1, CYTH1, CYTH3, DAAM1, DAAM2, DAP3, DCAF10, DCN, DCPH1, DCTN1, DCTN3, DDAH1, DDRGK1, DDX1, DDX25, DDX3X, DDX3Y, DENND5B, DGKG, DGKQ, DHRS1, DHX15, DHX16, DHX8, DIAPH1, DIP2C, DIRAS2, DKK3, DLG3, DLGAP1, DLST, DMPK, DMWD, DNAJA1, DNAJA2, DNAJB6, DNAJC11, DNAJC19, DNAJC6, DNPEP, DOC2A, DOCK1, DOCK10, DOCK5, DOK6, DPM3, DPYSL2, DRG1, DRG2, DSC2, DTNBP1, DTX3, DUSP14, DYNC1I2, DYNC1LI2, DYNLT1, EARS2, ECPAS, EEF1A2, EEPD1, EFHD1, EFHD2, EFL1, EFNB3, EFR3A, EFTUD2, EGLN1, EHD2, EIF1AD, EIF1AY, EIF2B2, EIF2B3, EIF2B4, EIF2B5, EIF2S1, EIF2S2, EIF2S3, EIF4B, EIF4G2, EIF4H, EIF5B, EIF6, ELMO1, EMC1, EMC10, EMC4, ENAH, ENC1, ENO1, ENOPH1, ENOSF1, ENSA, ENTPD6, EPB41L1, EPB41L2, EPHB6, EPHX1, ERC2, ERG28, ERGIC1, ERICH5, ERLEC1, ERMN, ERP29, ESAM, ETFA, ETFB, ETFRF1, EXOC2, EXOC4, EXOC5, EXOC8, EZR, F11R, F13A1, F2, F3, FABP3, FABP6, FAM107A, FAM114A1, FAM120A, FAM171A2, FAM171B, FAM234A, FAM81A, FASN, FBL, FBLL1, FBXL16, FBXO2, FBXO21, FBXO44, FCSK, FGF1, FGFR1, FGFR1OP2, FGFR2, FH, FHIP2A, FHIT, FIBP, FKBP3, FLNB, FLRT2, FMNL3, FMR1, FN1, FRK, FRMD5, FSD1L, FUCA1, FUS, FXR2, FXYD7, GAB1, GABRA4, GAD1, GALK1, GANAB, GAP43, GAS6, GATM, GBA2, GBE1, GBP1, GBP2, GBP3, GC, GDAP1, GDPD1, GDPD5, GFOD1, GGH, GIPC3, GJA1, GJB6, GK, GLG1, GLIPR2, GMPR, GNG12, GNG3, GNG7, GOLGA3, GOLIM4, GOLT1B, GPC5, GPD1, GPHN, GPM6A, GPR180, GPRIN3, GPT, GPT2, GPX4, GRB2, GRIK3, GRK6, GRM1, GRM5, GRSF1, GSTA4, GTPBP3, GTPBP6, H2AC20, H2AC21, H2AC4, H2AX, H2AZ1, H2BC1, H2BC12L, H2BC26, HABP4, HADHA, HAPLN2, HDAC4, HDHD5, HECTD1, HECTD3, HECTD4, HHATL, HIBADH, HINT2, HIP1, HK1, HK2, HMGB3, HMGCS1, HNRNPA2B1, HNRNPDL, HNRNPH1, HNRNPH3, HOMER1, HOMER3, HOOK3, HOPX, HP, HP1BP3, HPR, HPS1, HPX, HSBP1, HSDL2, HSP90B1, HSPA2, HSPA4L, HSPA8, HSPD1, HSPE1, HTRA2, HUWE1, IDE, IDH1, IDH3A, IDH3B, IDH3G, IDI1, IDS, IFT25, IGBP1, IGLL5, IGSF9B, IL1RAPL1, IL6ST, INPP5A, INPP5K, INPPL1, IPO5, IQCB1, IQGAP1, IRGQ, ISLR, ISOC1, ITGB4, ITGB5, ITIH1, ITIH2, ITIH4, ITM2A, IVNS1ABP, JPH3, JPT1, JPT2, KANK3, KBTBD11, KCNA1, KCNA2, KCNA4, KCNA5, KCNA6, KCNAB1, KCNAB2, KCNB1, KCNC1, KCNC3, KCND2, KCNIP4, KCTD16, KCTD2, KDM5C, KHSRP, KIAA0513, KIAA1191, KIAA1217, KIAA1549, KIF21A, KIF2A, KIF5A, KIF5C, KLC1, KLC2, KLC4, KNG1, KRT72, KTN1, L2HGDH, LARP1, LARP6, LDHA, LDHD, LETM1, LETMD1, LGALS1, LGALS8, LGALS9B, LGI1, LIMA1, LIMCH1, LIMD2, LIN7A, LIN7B, LIN7C, LIPE, LMBRD2, LMO7, LPIN1, LRFN2, LRP1, LRRC4B, LRRC4C, LRRC59, LRRTM2, LSAMP, LSM10, LTA4H, LUC7L, LUC7L2, LY6H, LYPLA1, LYPLA2, LYPLAL1, LZTR1, MACROD1, MACROH2A1, MACROH2A2, MAG, MAGED1, MAGED2, MAGI3, MAP2K3, MAP2K6, MAP3K20, MAP6, MAP6D1, MAP7, MAP7D1, MAPK12, MAPK13, MAPK8IP3, MARCKSL1, MARVELD1, MAST3, MAT2A, MAT2B, MBLAC2, MBOAT7, MBP, MCAT, MCC, MCCC1, MCCC2, MCF2L, MCRIP1, MCU, MDH2, MDK, ME2, ME3, MEGF10, MEGF8, MEGF9, MELTF, METAP1, METAP2, MFAP2, MFSD6, MGARP, MGST2, MICAL3, MICU1, MICU3, MIF, MINDY3, MLF2, MLIP, MLYCD, MMP24OS, MOBP, MOCS2, MOG, MOSPD2, MOXD1, MPC1, MPP2, MPP7, MPRIP, MRGPRF, MRPL54, MRPS10, MRPS12, MRPS15, MRPS23, MRPS28, MRPS34, MRPS5, MSN, MSRB2, MT-ATP8, MTA3, MTAP, MTDH, MTIF2, MTMR10, MTMR11, MTMR2, MTRES1, MTX1, MTX2, MVP, MX1, MX2, MYADM, MYCBP, MYLK, MYO1C, MYO1E, MYO5A, MYO5C, MYRIP, NAA15, NAA16, NAA25, NAP1L5, NAPEPLD, NARS2, NCAN, NCDN, NCK2, NCS1, NDE1, NDEL1, NDRG4, NDUFAF2, NECTIN3, NELL2, NENF, NFIA, NFIX, NFKBIA, NHERF1, NIN, NINJ2, NIPSNAP2, NKIRAS1, NLGN1, NLGN3, NLGN4X, NLGN4Y, NME2, NMNAT3, NMT1, NMT2, NOLC1, NOP56, NOP58, NOSIP, NPC1, NPM3, NRBF2, NRBP2, NRCAM, NRXN1, NRXN2, NRXN3, NSDHL, NSG2, NT5DC2, NT5E, NT5M, NTNG2, NUCB1, NUDC, NUDCD1, NUDCD2, NUDCD3, NUDT14, NUDT3, NUDT9, NXPH2, OCLN, OGDH, OGDHL, OLA1, OLFM2, OMG, OPA1, OPALIN, OPHN1, OPTN, OR5K2, OSBPL3, OSBPL8, OTUD7B, OXA1L, OXCT1, OXSM, P2RY12, PA2G4, PACSIN3, PAFAH1B3, PAK1, PAK3, PAK4, PAK5, PAK6, PAM16, PARP4, PARS2, PBLD, PC, PCCA, PCCB, PCDH1, PCDHB4, PCK2, PCM1, PDCD4, PDE1A, PDE1B, PDE4B, PDHA1, PDHA2, PDHB, PDK4, PDLIM1, PDLIM3, PDLIM4, PDPK1, PDZD11, PECAM1, PEG10, PEX19, PFKL, PFKM, PGAP1, PGP, PHAF1, PHB1, PHB2, PHF5A, PHYHIP, PI16, PI4K2A, PIANP, PIK3CA, PIK3CB, PIK3R1, PIK3R3, PIN4, PIP4K2C, PIPOX, PKIA, PKM, PLCB1, PLCB3, PLEC, PLEKHA7, PLEKHO1, PLG, PLP1, PLS1, PLS3, PLXNA4, PMM1, PMPCA, PNCK, PNMA6F, PNMA8B, PNP, PNPLA4, PNPLA6, PNPLA7, PNPT1, PODXL, POLB, POMK, PON1, POTEI, POTEJ, PPM1H, PPM1K, PPP1R11, PPP1R3G, PPP1R9B, PPP2R5D, PPP3CA, PPP3CB, PPP3R1, PPP6R3, PPTC7, PRAF2, PRCP, PRDX3, PRDX5, PRELP, PREPL, PRKAA1, PRKAA2, PRKAB2, PRKAR2A, PRKCB, PRKN, PRMT2, PROS1, PRR36, PRRC2C, PRRT2, PRTFDC1, PRUNE1, PRX, PSAT1, PSD2, PSD3, PSMA3, PSMC2, PSMC4, PSMC5, PSMD11, PSMD13, PSMD2, PSMD3, PSMD4, PSMD6, PSME3, PSPC1, PTER, PTGR3, PTGS1, PTMA, PTPMT1, PTPN11, PTPN9, PTPRE, PTPRF, PTPRU, PUDP, PURA, PURB, PUS1, PVALB, PXN, PYGM, QKI, QNG1, QTMAN, RAB11FIP5, RABAC1, RAC2, RAC3, RALGAPA1, RALGAPB, RALY, RALYL, RAN, RANBP3, RAP1GAP, RAP1GDS1, RAP2A, RAP2B, RAP2C, RASA1, RASD1, RASGRP2, RBBP5, RBBP6, RBBP9, RBM3, RBM5, RBMX2, RBP4, RCAN2, RCC1, RDX, RECK, RELL2, REM2, RENBP, RETREG2, RFC1, RFK, RGS14, RGS20, RGS6, RHBDL2, RHOA, RHOC, RHOT1, RIT2, RLBP1, RMND1, RNASE1, RPIA, RPL10, RPL12, RPL13, RPL13A, RPL15, RPL18, RPL19, RPL34, RPL37, RPL7, RPLP1, RPS25, RPS27A, RPS3, RPS4X, RPS6KA1, RPS6KA2, RPS6KA3, RPS6KA4, RPS6KA5, RPTOR, RRAS, RRBP1, RRM2, RTKN, RTN2, RTN4, RTRAF, RUNDC3A, RWDD1, RYR1, RYR2, RYR3, S100A13, S100A16, S100B, SAA4, SAMD14, SAMHD1, SARAF, SARDH, SART3, SC5D, SCAMP4, SCARA3, SCARB2, SCCPDH, SCD, SCG3, SDHA, SDHB, SEC23A, SEC24C, SEC61A1, SEMA7A, SERINC3, SERPINA6, SERPINB1, SERPINC1, SERPIND1, SERPINE2, SERPINF2, SERPING1, SESN1, SF3B3, SFN, SFXN1, SFXN5, SGCD, SGCE, SGTB, SH3BP1, SH3GL2, SH3PXD2B, SHISA4, SHISA7, SHISA9, SHOC2, SHROOM1, SHTN1, SKP1, SLC12A2, SLC12A6, SLC15A2, SLC16A1, SLC16A14, SLC16A2, SLC1A2, SLC1A4, SLC25A12, SLC25A13, SLC25A17, SLC25A18, SLC25A19, SLC25A20, SLC25A22, SLC25A23, SLC25A24, SLC25A25, SLC25A29, SLC25A4, SLC25A42, SLC25A46, SLC25A5, SLC25A6, SLC29A1, SLC2A1, SLC2A5, SLC30A9, SLC32A1, SLC35B2, SLC35E3, SLC38A1, SLC39A14, SLC39A6, SLC3A2, SLC43A3, SLC44A1, SLC44A2, SLC4A4, SLC4A5, SLC5A6, SLC6A9, SLC7A11, SLC9A1, SLIT3, SLITRK1, SLITRK4, SLITRK5, SLK, SMAD3, SMCHD1, SMIM24, SMOC1, SMPX, SMYD3, SNAP23, SNAP25, SNPH, SNTB1, SNTG1, SNX27, SNX30, SNX8, SORCS2, SORL1, SPARC, SPARCL1, SPOCK1, SPOCK2, SPP1, SPR, SPRED3, SPTBN1, SQOR, SRCIN1, SRGAP2, SRP54, SRP72, SRPK1, SRPK2, SRPK3, SRPRA, SRPRB, SRRM1, SRSF5, SSBP2, SSBP3, SSBP4, SSRP1, STAC2, STARD10, STAT3, STBD1, STK11, STK32C, STMN3, STOM, STRADA, STRN, STRN4, STX17, STXBP3, SUB1, SUCLA2, SUGP2, SUN1, SUPT16H, SUPT5H, SVOP, SYAP1, SYNGR1, SYNGR3, SYNPO, SYT1, SYT2, SYT3, SYT5, SYT6, SYT7, SYTL2, TACO1, TAGLN3, TAP1, TAP2, TARS1, TAX1BP3, TBC1D13, TBC1D17, TBC1D23, TBCA, TBCEL, TBL2, TC2N, TCEAL5, TCF25, TCOF1, TDP2, TECR, TEDC2, TENM3, TES, TEX2, TF, THAP4, THRAP3, THYN1, TIMM17B, TIMM21, TIMM44, TIMM8A, TIMM9, TIMP2, TINAGL1, TK2, TM9SF2, TMA7, TMED3, TMED5, TMEM109, TMEM181, TMEM245, TMEM47, TMEM63C, TMEM67, TMEM94, TMOD1, TMOD3, TMSB10, TMSB4X, TMTC4, TMX4, TNPO1, TNS1, TOMM70, TOP1, TOP2B, TPD52L1, TPGS1, TPM1, TPPP, TPPP3, TPT1, TRAF2, TRIM25, TRIM46, TRIO, TRO, TSNAX, TSPAN15, TSPAN9, TSPO, TST, TTC7B, TTC9, TTPAL, TTR, TUB, TUBB6, TUBGCP3, TUFM, TWF1, TXNDC5, TXNIP, TXNRD2, UBA1, UBA5, UBA52, UBA6, UBAC1, UBB, UBE2L6, UBE2O, UBFD1, UBR3, UBTF, UCHL1, UCHL5, UFC1, UFD1, UGGT2, UNC119B, UNC5A, UNC5C, UPF1, UPF2, UQCC1, UQCC2, UQCC3, UQCRC1, UQCRC2, UQCRFS1, UQCRH, UQCRQ, USP15, USP47, USP9X, USP9Y, UTRN, VAMP5, VAT1, VAT1L, VCAN, VCPIP1, VIPAS39, VPS35, VPS37B, VPS4A, VSIR, VTI1B, VWA5A, VWF, WASL, WDFY3, WDR13, WDR37, WDR47, WIPF3, WIPI2, XKR4, XPO1, XPO5, XRCC6, YARS1, YOD1, YWHAB, YWHAE, YWHAG, YWHAH, YWHAQ, ZBED1, ZC2HC1A, ZC3H12B, ZC3H15, ZDHHC23, ZFYVE1, ZFYVE19, ZNRD2, ZPR1, ZRANB2, ZZEF1

Column: ALZ-21-e70206-s003.xlsx-Table_S24-Unnamed_1
Genes (10): DCUN1D5, MARCKS, MTFR1L, PANK4, PLCD3, S100A12, SLC22A5, SOS1, TOGARAM1, TRIM46
